Paper: PMC12670081
Gene lists read by software from the paper's tables and supplementary files (Rummagene). Names were converted to human gene symbols, whatever the organism studied; row order is not kept.

Column: mct-24-0704_supplementary_table_s4_suppst4.xlsx-Supplementary_Table_S4-Unnamed_1; mct-24-0704_supplementary_table_s4_suppst4.xlsx-Supplementary_Table_S4-Unnamed_15
Genes (15): ADA2 ATP6V1E1 BCL2L13 BID CCT8L2 CECR2 GAB4 HDHD5 IL17RA MICAL3 OR11H1 POTEH SLC25A18 TMEM121B XKR3

Column: mct-24-0704_supplementary_table_s4_suppst4.xlsx-Supplementary_Table_S4-Unnamed_2
Genes (26): C22orf39 CDC45 CLDN5 CLTCL1 DGCR2 DGCR6 ESS2 GGTLC3 GNB1L GP1BB GSC2 HIRA MRPL40 PEX26 PRODH RIMBP3 RTL10 SEPTIN5 SLC25A1 TBX1 TMEM191B TSSK2 TUBA8 TXNRD2 UFD1 USP18

Column: mct-24-0704_supplementary_table_s4_suppst4.xlsx-Supplementary_Table_S4-Unnamed_3
Genes (29): AIFM3 ARVCF CCDC188 COMT CRKL DGCR6L DGCR8 HIC2 KLHL22 LOC102724197 LRRC74B LZTR1 MED15 P2RX6 PI4KA RANBP1 RIMBP3B RIMBP3C RTN4R SCARF2 SERPIND1 SLC7A4 SNAP29 TANGO2 THAP7 TMEM191C TRMT2A ZDHHC8 ZNF74

Column: mct-24-0704_supplementary_table_s4_suppst4.xlsx-Supplementary_Table_S4-Unnamed_4; mct-24-0704_supplementary_table_s4_suppst4.xlsx-Supplementary_Table_S4-Unnamed_21
Genes (13): ADGRL2 ADGRL4 DNAJB4 FUBP1 GIPC2 IFI44 IFI44L MIGA1 NEXN PRKACB PTGFR TTLL7 USP33

Column: mct-24-0704_supplementary_table_s4_suppst4.xlsx-Supplementary_Table_S4-Unnamed_7; mct-24-0704_supplementary_table_s4_suppst4.xlsx-Supplementary_Table_S4-Unnamed_23
Genes (24): CDKN2A CDKN2B FOCAD HACD4 IFNA1 IFNA10 IFNA13 IFNA14 IFNA16 IFNA17 IFNA2 IFNA21 IFNA4 IFNA5 IFNA6 IFNA7 IFNA8 IFNB1 IFNE IFNW1 KLHL9 MLLT3 MTAP SLC24A2

Column: mct-24-0704_supplementary_table_s4_suppst4.xlsx-Supplementary_Table_S4-Unnamed_14
Genes (18): ARHGEF2 DAP3 GON4L KHDC4 LAMTOR2 LMNA MEX3A MSTO1 POU5F1B RAB25 RIT1 RXFP4 SEMA4A SLC25A44 SSR2 SYT11 UBQLN4 YY1AP1

Column: mct-24-0704_supplementary_table_s4_suppst4.xlsx-Supplementary_Table_S4-Unnamed_17
Genes (23): C22orf39 CDC45 CLDN5 CLTCL1 DGCR2 DGCR6 ESS2 GGTLC3 GNB1L GP1BB GSC2 HIRA MRPL40 PRODH RIMBP3 RTL10 SEPTIN5 SLC25A1 TBX1 TMEM191B TSSK2 TXNRD2 UFD1

Column: mct-24-0704_supplementary_table_s4_suppst4.xlsx-Supplementary_Table_S4-Unnamed_18
Genes (17): ARVCF CCDC188 COMT DGCR6L DGCR8 KLHL22 MED15 PI4KA RANBP1 RTN4R SCARF2 SERPIND1 SNAP29 TANGO2 TRMT2A ZDHHC8 ZNF74

Column: mct-24-0704_supplementary_table_s4_suppst4.xlsx-Supplementary_Table_S4-Unnamed_19
Genes (7): AIFM3 CRKL LRRC74B LZTR1 P2RX6 SLC7A4 THAP7

Column: mct-24-0704_supplementary_table_s4_suppst4.xlsx-Supplementary_Table_S4-Unnamed_20
Genes (12): CCDC116 HIC2 LOC102724197 MAPK1 PPIL2 RIMBP3B RIMBP3C SDF2L1 TMEM191C UBE2L3 YDJC YPEL1

Column: mct-24-0704_supplementary_table_s5_suppst5.xlsx-Supplementary_Table_S5-Unnamed_13
Genes (110): ADGRV1 AFAP1L1 AMPD2 ARHGAP24 ARHGAP26 ARHGAP29 ATP12A ATP8A1 BCL11B BUB1 CCDC28A CCNL2 CCSER1 CD14 COPB2 CPNE9 CREB5 CWC27 CYFIP1 DNAH7 DNAI3 DNM3 EPC1 EVPL FLG2 FRMD3 GABRA6 GAS7 GATA4 GIT1 GNL1 GOLGA6L7 GRIN2A H2AC12 HCFC1 IDI1 IL17RA IRF2BPL ISL2 ISM2 IVL KCNH2 KCNU1 LARP4 LPAR6 MAP1LC3B MED14 MINK1 MRPL42 MRPS22 MUC4 MUC5AC MUC5B MYH9 NAALADL2 NAT10 NCK1 NCS1 NDUFAF7 NF1 NPIPA5 NSL1 ODF1 OR2T2 OR6N2 PCDH11Y POF1B PRDM5 PRKAR1A PSMA4 PTEN RACGAP1 RHBDF2 RHOC RIMS4 RNASEH2C SCN3B SETD5 SFMBT1 SLC22A25 SLC35H1 SLC7A9 SLC9C1 SLITRK2 SNRPG SYNPR TBC1D15 TENM3 TENM4 TKT TLN1 TMEM236 TMEM87B UBA6 USP6NL VMP1 XKRX ZBTB7A ZDHHC21 ZFHX2 ZFP37 ZNF101 ZNF107 ZNF345 ZNF460 ZNF529 ZNF626 ZNF676 ZNF716 ZNF765

Column: mct-24-0704_supplementary_table_s5_suppst5.xlsx-Supplementary_Table_S5-Unnamed_31
Genes (111): ADGRV1 AFAP1L1 AMPD2 ARHGAP24 ARHGAP26 ARHGAP29 ATP12A ATP8A1 BCL11B BUB1 CAST CCDC28A CCNL2 CCSER1 CD14 COPB2 CPNE9 CREB5 CWC27 CYFIP1 DNAH7 DNAI3 DNM3 EPC1 EVPL FLG2 FRMD3 GABRA6 GAS7 GATA4 GIT1 GNL1 GOLGA6L7 GRIN2A H2AC12 HCFC1 IDI1 IL17RA IRF2BPL ISL2 ISM2 IVL KCNH2 KCNU1 LARP4 LPAR6 MAP1LC3B MED14 MINK1 MRPL42 MRPS22 MUC4 MUC5AC MUC5B MYH9 NAALADL2 NAT10 NCK1 NCS1 NDUFAF7 NF1 NPIPA5 NSL1 ODF1 OR2T2 OR6N2 PCDH11Y POF1B PRDM5 PRKAR1A PSMA4 PTEN RACGAP1 RHBDF2 RHOC RIMS4 RNASEH2C SCN3B SETD5 SFMBT1 SLC22A25 SLC35H1 SLC7A9 SLC9C1 SLITRK2 SNRPG SYNPR TBC1D15 TENM3 TENM4 TKT TLN1 TMEM236 TMEM87B UBA6 USP6NL VMP1 XKRX ZBTB7A ZDHHC21 ZFHX2 ZFP37 ZNF101 ZNF107 ZNF345 ZNF460 ZNF529 ZNF626 ZNF676 ZNF716 ZNF765

Column: mct-24-0704_supplementary_table_s6_suppst6.xlsx-Supplementary_Table_S6-Unnamed_1
Genes (1838): AACS ABCA1 ABCA13 ABCB9 ABHD15 ABHD16A ABL1 ACAN ACAP2 ACCS ACCSL ACER2 ACKR3 ACKR5 ACOT11 ACOT7 ACOT9 ACP5 ACRBP ACSBG1 ACSL3 ACTB ACTL9 ACTR5 ACTRT1 ADAM18 ADAM2 ADAM32 ADAM9 ADAMTS10 ADAMTS15 ADAMTS19 ADAMTS3 ADAMTS6 ADAMTSL3 ADCY6 ADCY8 ADGB ADGRA2 ADGRB1 ADGRB3 ADGRE2 ADGRE3 ADGRL1 ADGRV1 ADH7 ADIPOR2 ADNP ADPRS ADRB3 AEBP2 AGA AGAP2 AGFG1 AGO1 AGO3 AGO4 AGPAT3 AHCTF1 AHCYL2 AIMP2 AKAP13 AKAP14 AKAP3 AKAP6 AKAP8 AKAP8L AKAP9 AKIRIN1 AKNAD1 ALAS1 ALDH1L1 ALDH3B1 ALDH4A1 ALG13 ALKBH3 ALOX12B ALOXE3 ALPK2 ALX1 ALX4 AMDHD1 AMFR AMMECR1 AMOTL1 AMY1A AMY1B AMY1C AMY2A ANAPC4 ANGPTL6 ANKEF1 ANKH ANKRD10 ANKRD28 ANKRD30A ANKRD55 ANKS1B ANO2 ANO3 ANP32D AP1M1 AP1M2 API5 APOBEC3B APOO ARAP3 ARFGEF1 ARHGAP32 ARHGAP42 ARHGAP6 ARHGAP9 ARHGEF10L ARHGEF11 ARHGEF25 ARHGEF7 ARHGEF9 ARIH2 ARL15 ARL3 ARL6IP4 ARNT ARPC4 AS3MT ASB2 ASB8 ASCC3 ASF1B ASH2L ASL ASPH ASTN2 ASXL1 ASXL3 ASZ1 ATAD3B ATAD3C ATF7IP ATG2B ATG4D ATG7 ATN1 ATP23 ATP2B1 ATP2B2 ATP2B4 ATP5F1B ATP5IF1 ATP6V0A2 ATP6V0A4 ATP8B1 ATRX AVIL B3GALT2 B4GALNT1 B4GALNT3 B4GALT6 BAG4 BAIAP2 BATF BAZ2A BCAS4 BCL2 BCOR BEST3 BHLHE22 BICD2 BIRC7 BLNK BMP2 BMP8A BMP8B BNC2 BNIP5 BOD1L1 BOD1L2 BORCS5 BORCS7 BRD2 BRD3 BRD4 BRD9 BRF2 BRI3BP BRME1 BRPF1 BTAF1 BTBD3 BTD BTLA BTNL3 BTNL8 BUB1B C12orf57 C14orf132 C19orf38 C19orf44 C19orf53 C1GALT1 C1GALT1C1 C1QTNF4 C1R C1RL C1S C1orf116 C1orf216 C1orf52 C20orf96 C4BPA C4orf17 C6 C6orf118 C8orf33 C9orf40 CA11 CAAP1 CACNA1A CACNA1C CACNA1E CACNA2D4 CACNB3 CADM2 CADPS CALR3 CAMK1 CAMK4 CAMSAP1 CAMTA1 CAND1 CAND2 CAP1 CAPN6 CAPN7 CAPS2 CAPZA2 CAPZA3 CARM1 CASP14 CASP8AP2 CAV1 CAV2 CAV3 CBLN4 CBX5 CC2D1A CC2D1B CCBE1 CCDC106 CCDC157 CCDC159 CCDC174 CCDC178 CCDC184 CCDC39 CCDC47 CCDC62 CCDC73 CCDC77 CCDC87 CCDC92 CCND1 CCND2 CCR10 CCR4 CCSER1 CCT2 CCT3 CD163L1 CD1B CD1D CD22 CD244 CD27 CD28 CD4 CD82 CD9 CDC16 CDC37 CDC40 CDC73 CDH13 CDH7 CDK11A CDK12 CDK2AP1 CDK4 CDK8 CDKL1 CDKN2A CDKN2B CDKN2D CDR2L CDS2 CECR2 CELF5 CELSR3 CENPI CEP290 CEP72 CEP78 CERT1 CFAP20DC CFAP44 CFAP45 CFAP53 CFHR5 CHCHD3 CHCHD4 CHD4 CHD9 CHERP CHKA CHRD CHRM1 CHST1 CHST15 CHST5 CIB3 CIC CIDEC CLCA4 CLCN5 CLEC17A CLGN CLIC6 CLPTM1L CLSPN CLSTN3 CLXN CLYBL CMTR2 CMYA5 CNBD1 CNKSR3 CNN1 CNOT10 CNOT2 CNR1 CNTN4 CNTNAP2 CNTNAP4 COL12A1 COL19A1 COL23A1 COL28A1 COL2A1 COL4A1 COL4A6 COL5A3 COL8A2 COLQ COPZ1 CORO1C COXFA4 COXFA4L2 CPLANE1 CPM CPNE9 CPQ CPS1 CPSF6 CPT1A CRABP2 CRACR2A CREB5 CRELD1 CROCC CRY1 CRY2 CSF3R CSK CSMD1 CSMD2 CSMD3 CSNK1G1 CSRNP2 CSTPP1 CTAGE15 CTBP2 CTCFL CTDSP1 CTDSP2 CTNNA3 CTNNB1 CTNND2 CTPS1 CTSV CTTNBP2 CUL2 CWC27 CWF19L2 CXXC1 CXorf58 CYBB CYP17A1 CYP27B1 CYP4F11 CYP4F12 CYP4F2 CYP4F22 CYP4F3 CYP4F8 CYP7A1 CYRIA CYTH3 DAGLB DBP DCAF15 DCAF4L1 DCD DCHS2 DCN DCP1B DCPH1 DCTN2 DDHD2 DDIT3 DDX1 DDX23 DDX3X DDX55 DEDD2 DENND1B DENND2D DENR DGKQ DHPS DHX37 DHX58 DIAPH1 DIP2C DLGAP1 DMAP1 DMBT1 DMD DNA2 DNAH1 DNAH10 DNAH5 DNAH6 DNAH8 DNAH9 DNAJB1 DNAJC21 DNAJC24 DNAJC8 DNHD1 DNM2 DNM3 DNMT1 DOCK2 DOCK6 DOCK8 DOHH DPH3 DPP6 DPYS DPYSL5 DRC11 DRC2 DRP2 DSC1 DSC2 DSC3 DSCAM DSG1 DSG2 DSG3 DSG4 DST DTNA DTX3 DUSP14 DUSP16 DUSP21 DUSP6 DYM DYNC1H1 DYNLT4 DYRK2 DYRK4 DYSF EAF1 EARS2 ECSIT ECT2L EDN2 EDRF1 EEA1 EEF1AKMT3 EEIG2 EFCAB3 EFR3A EGFLAM EHBP1L1 EHD4 EIF2AK1 EIF2AK3 EIF2AK4 EIF2B1 EIF2S3 EIF3G EIF4EBP1 EIF4G1 ELAVL3 ELOF1 ELOVL4 ELP2 EMC3 EMC9 EMG1 EML3 EML4 EMP1 ENO2 ENOX1 ENTPD8 EPHA1 EPHA3 EPHA6 EPHA8 EPHB1 EPHX3 EPOR EPS15L1 ERBB2 ERBB4 ERC1 ERF ERLIN2 ESPNL ESRRB ETNPPL ETS1 EXD3 EXOC1 EXOC3 EXT2 EYA1 EYA3 EYS F13A1 F2 F8 FAM110B FAM117A FAM13C FAM171A1 FAM184B FAM193B FAM194C FAM234B FAM32A FAM3C FANCD2 FANCD2OS FARSB FASN FAT2 FAT3 FAT4 FBLN1 FBLN2 FBXL12 FBXL14 FBXL18 FBXW12 FBXW7 FBXW9 FCRL3 FDX2 FDXR FECH FER FER1L6 FERMT1 FERRY3 FGD5 FGF13 FGF23 FGF6 FGFBP1 FGFR1 FGFR4 FHIP1B FHIT FHL3 FHOD3 FKBP4 FKBP5 FLG2 FLI1 FLNB FLRT3 FOXJ3 FOXM1 FOXO1 FOXP2 FRA10AC1 FREY1 FRK FRMD4A FRS2 FSIP1 FST FTCD FUBP1 FUNDC1 FUT8 GABRQ GAL GALNT15 GALNT18 GALNT4 GALNT6 GALNT8 GAPDH GBA1 GBA2 GDF6 GEN1 GHRL GIPC1 GIT1 GJA9 GLB1 GLB1L3 GLCCI1 GLI1 GLS2 GMDS GNAS GNB3 GOT1L1 GP6 GPC5 GPC6 GPHN GPR148 GPR162 GPR84 GPRC5A GPRC5D GRAP GRID2IP GRIK3 GRIN2B GRIP1 GRIP2 GRK5 GRM8 GSDMD GSG1 GSK3A GSTA1 GSTM1 GTF2H3 GTSF1 GULP1 GYG1 HABP2 HACL1 HACL2 HAO1 HCN4 HDAC11 HDAC6 HDAC7 HEBP1 HECW1 HERC1 HES3 HES7 HEXIM1 HEY1 HEYL HGSNAT HHLA1 HIP1R HIVEP3 HLA-B HLA-DRB5 HMCN1 HMSD HNRNPA1 HNRNPL HNRNPUL1 HOXC10 HOXC11 HOXC12 HOXC13 HOXC4 HOXC5 HOXC6 HOXC8 HOXC9 HOXD3 HOXD4 HPCAL4 HPSE2 HRAS HRH4 HSD17B11 HSD17B12 HSD17B6 HSH2D HSPA5 HSPB3 HTRA4 HYDIN ICAM1 ICAM3 ICAM4 ICAM5 ID3 IDO1 IDO2 IER2 IFFO1 IFFO2 IFRD1 IGHMBP2 IGSF21 IGSF9B IKZF2 IKZF4 IL10RB IL17RC IL17RE IL1RAPL2 IL27RA IL6ST ILF3 ILKAP IMPACT ING4 INHBC INHBE INO80D INPP5B INS-IGF2 INTS15 IQGAP2 IQGAP3 IQSEC1 IQSEC3 IQUB IRAG1 IRAK2 IRS1 ITFG2 ITGA1 ITGA2 ITGA5 ITPR3 JAG1 JAGN1 JAKMIP2 JARID2 JPH1 JPH2 KANK1 KANK2 KAZN KCNA1 KCNA5 KCNA6 KCNAB1 KCNB2 KCNC1 KCNE4 KCNIP4 KCNJ1 KCNJ3 KCNJ5 KCNK9 KCNMA1 KCNMB3 KCNMB4 KCNQ1 KCNQ3 KCNQ4 KCNS2 KCNS3 KCNU1 KCTD17 KDELR2 KDM3A KDM5A KDM6A KDR KEAP1 KHDRBS1 KHDRBS3 KIAA0040 KIAA0319L KIAA1217 KIAA1328 KIF13B KIF16B KIF18A KIF1B KIF26B KIF2A KIF5A KIRREL3 KITLG KLF2 KLHDC1 KLHDC7A KLHL30 KLHL35 KLK14 KMO KMT5A KMT5B KRABD3 KRAS KRI1 KRT6A KRT71 KRT74 KRT80 KRT86 KRTAP10-12 KRTAP13-1 LACRT LAG3 LAMA2 LAMA4 LAMB4 LAMC2 LARGE1 LARGE2 LARP7 LCE1D LCE1E LCE3C LCP2 LDLR LDLRAD4 LETM2 LGI1 LGR5 LHFPL4 LILRB3 LIN7A LIPG LMCD1 LNPK LPAR5 LPCAT1 LPCAT3 LPO LRAT LRATD1 LRFN2 LRMDA LRP1 LRP1B LRPPRC LRRC10 LRRC49 LRRC74A LRRFIP1 LRRIQ1 LRTM2 LSAMP LSM1 LSM3 LTBR LUC7L LUM LY6G5C LYLDT1 LYST LYZ LZTFL1 LZTS2 MAB21L4 MACF1 MACROD2 MAGEA12 MAGI1 MAGT1 MAL2 MALT1 MAN1A1 MAN2B1 MAN2B2 MAN2C1 MANEA MAP3K15 MAP3K5 MAP7D1 MAPK10 MAPK8IP1 MAPKAPK3 MAPRE2 MARCHF9 MARCKS MARF1 MBD3L1 MBD6 MCPH1 MDGA1 MDM2 MED14 MED15 MED26 MEGF10 MEGF6 MEIS2 MEOX2 MEPCE MERTK MET METTL1 METTL13 METTL6 MFSD2A MGAM MGAT4C MGMT MIB2 MICB MIDN MIF4GD MIOS MIP MKKS MKRN2 MLLT10 MMRN1 MN1 MOB2 MOCOS MOCS2 MOGAT1 MPHOSPH9 MR1 MRGPRD MRGPRF MRGPRX1 MRI1 MROH1 MRPL21 MRPL23 MRPL4 MRPL40 MRPL42 MRPL51 MRPS15 MRPS25 MRPS28 MRPS7 MSC MSGN1 MTAP MTF1 MTMR12 MTMR14 MTRFR MTUS1 MUC12 MUC16 MUC22 MUC4 MUC5B MUCL1 MUL1 MYCBP MYCL MYCN MYO16 MYO1A MYO1C MYO1F MYO3A MYO3B MYO9B MYOD1 MYPN N4BP1 NAA40 NAALAD2 NAB2 NACAD NALF1 NANOS3 NARS1 NAV2 NBAS NCALD NCAPD2 NCDN NCF2 NCKAP1L NCKAP5 NCOA1 NCOR2 NDE1 NDST1 NDUFA1 NDUFA9 NDUFB7 NDUFS4 NDUFS5 NDUFS8 NEB NEBL NEDD4L NEK6 NELL1 NEMP1 NEU2 NEURL1 NF1 NFAT5 NFE2 NFIA NFIB NFYC NINJ2 NIPAL1 NKAIN3 NKAP NKD2 NLRP1 NLRP5 NLRP8 NMUR2 NOB1 NOL4 NOP2 NOTCH2 NOTCH3 NOVA2 NOX4 NPHS1 NPL NQO1 NR2C2 NRAS NRCAM NRF1 NRG1 NRIP2 NRK NRN1 NRP1 NRXN1 NRXN3 NSD3 NT5C1A NT5E NTF3 NTM NTNG1 NTRK3 NTS NUDT5 NUP107 NUP210 NXPH4 NYX OC90 OCM ODAD3 ODR4 OFD1 OGFOD2 OGFOD3 OGFR OGG1 OLFM2 OLFML2A ONECUT2 OPCML OR10AD1 OR10H1 OR10H2 OR10H3 OR10H4 OR10H5 OR10Q1 OR10S1 OR13C8 OR1E2 OR1I1 OR1M1 OR2T10 OR2T11 OR2Z1 OR4C11 OR4C16 OR4C6 OR4F16 OR4F17 OR4F21 OR4F29 OR4F3 OR4F5 OR4M1 OR4P4 OR4S2 OR51A4 OR51V1 OR52E8 OR52N1 OR52N5 OR5K4 OR5M10 OR5P2 OR6S1 OR7A10 OR7A17 OR7A5 OR7C1 OR7C2 OR7D2 OR7D4 OR7E24 OR7G1 OR7G2 OR7G3 OR8S1 OR9I1 OS9 OSBPL10 OSMR OTC OTULINL OXCT2 OXNAD1 OXR1 OXTR P2RY11 P3H3 PABPC3 PABPC4 PAK5 PALM3 PARD3B PARP10 PARP11 PARVA PATE4 PAX1 PAX2 PAX3 PAX7 PBK PCBD2 PCBP1 PCDH17 PCDHA11 PCDHA4 PCDHB12 PCDHB16 PCDHB2 PCDHGB3 PCLO PCNX2 PCSK2 PDE1B PDE4A PDE7B PDE8B PDE9A PDGFD PDGFRA PDLIM7 PELO PER1 PER3 PEX16 PEX5 PFAS PFKM PGAP6 PGLYRP2 PHACTR3 PHB2 PHF14 PHF20L1 PHF21A PHLDB3 PHLPP1 PHOX2B PIEZO2 PIH1D1 PIK3C2G PIK3CA PIK3CD PIN1 PIP4K2C PIP5K1A PITPNM2 PKIA PKN1 PLBD1 PLCB1 PLCB4 PLCZ1 PLEKHA2 PLEKHA5 PLEKHG3 PLEKHG6 PLEKHG7 PLEKHH3 PLPBP PLPP5 PLPPR2 PLSCR2 PLXNB3 PMS2 PNLIP PNLIPRP2 PODNL1 POGLUT2 POLD2 POLR2A POLR2E POLR2J POLR2J2 POLR2J3 POU3F1 POU6F2 PPAN PPAN-P2RY11 PPARG PPFIA2 PPIE PPIG PPP1R14B PPP1R1A PPP1R3A PPP2R1A PPP3CA PPP3CB PPP6C PPP6R1 PPT1 PRDM11 PRDM16 PREX2 PRG3 PRICKLE1 PRIM1 PRKACA PRKAR2A PRKCSH PRKG1 PRKN PRMT8 PRR30 PRR32 PRRT3 PRSS1 PSAPL1 PSD PSD3 PSMB2 PSMF1 PTCH1 PTEN PTGER1 PTMS PTPN13 PTPN6 PTPRB PTPRD PTPRM PTPRN2 PTPRR PXDNL PXN QTMAN QTRT1 R3HDM2 R3HDML RAB11FIP1 RAB3D RAB3IP RAB8A RAC1 RAD1 RAD18 RAD23B RAD51AP1 RAD51AP2 RAD52 RAE1 RAF1 RAMP1 RAPGEF3 RAPGEF4 RARA RASA4 RASAL3 RASGRF1 RASGRP1 RASSF3 RASSF9 RAVER1 RB1CC1 RBBP8NL RBCK1 RBM14 RBM20 RBM4 RBM44 RBMS2 RBMS3 RBMX RBP5 RBPMS RBSN RCAN2 RDH16 RDH8 RETREG1 RFLNA RFTN1 RFX1 RGL3 RGS10 RGS22 RGSL1 RHAG RHBDL2 RHNO1 RIC8B RICTOR RILPL1 RILPL2 RIMS2 RIMS3 RIPK1 RLF RLIG1 RLN3 RND1 RNF113A RNF122 RNF183 RNF216 RNLS ROBO1 ROBO2 RORA RP1 RPAP3 RPL32 RPL39 RPTOR RPUSD3 RRAGC RSAD2 RUNDC3B S100A4 S1PR2 S1PR3 S1PR5 SAMD1 SAMD9 SASH1 SAT1 SBF1 SBF2 SBNO1 SCAPER SCARA5 SCARB1 SCLY SCMH1 SCN11A SCN9A SCNN1A SCP2 SCYL1 SDC3 SDR9C7 SEC13 SEC14L5 SELENOW SEMA5A SEMA6D SENP1 SERGEF SERINC3 SERPINA10 SERPINB10 SERPINB11 SERPINB12 SERPINB13 SERPINB2 SERPINB3 SERPINB4 SERPINB5 SERPINB7 SERPINB8 SERTAD3 SESTD1 SETD5 SETX SEZ6L2 SF1 SF3A3 SFXN2 SGCD SGCE SGCZ SGTB SH3BP5 SHFL SHISA9 SHMT2 SHROOM2 SIAE SIDT1 SIGLEC14 SIPA1L3 SIRPA SIRPB1 SIRPB2 SKIL SLA SLC10A5 SLC12A7 SLC16A4 SLC1A6 SLC23A1 SLC24A3 SLC25A39 SLC25A52 SLC29A1 SLC30A8 SLC35C1 SLC35E1 SLC35E3 SLC39A5 SLC44A2 SLC48A1 SLC4A10 SLC4A3 SLC5A2 SLC6A12 SLC6A13 SLC6A15 SLC6A17 SLC6A18 SLC6A19 SLC6A3 SLC6A6 SLC8A2 SLC9A3 SLF2 SLFNL1 SLTM SLX4IP SMAD2 SMAP2 SMARCA2 SMARCA4 SMARCC1 SMARCD2 SMC5 SMC6 SMIM7 SMPD3 SMPDL3B SMPX SMUG1 SNAI2 SNAP25 SNAP91 SNRNP35 SNTB1 SNTG1 SNU13 SNUPN SNX18 SNX19 SOWAHD SOX1 SOX3 SOX6 SPAG16 SPAG17 SPATS2L SPC24 SPDYE2 SPDYE2B SPOCK2 SPPL3 SPRYD4 SPTB SPTLC3 SRGAP3 SRSF1 SRSF2 SSUH2 ST3GAL4 ST6GALNAC6 ST7 ST8SIA2 ST8SIA3 ST8SIA6 STAC STAC3 STAMBP STAR STARD13 STARD6 STAT6 STK40 STMN2 SUCLA2 SUCLG2 SUFU SUMF2 SVIL SYAP1 SYDE1 SYN2 SYNE3 SYT13 TAC3 TACC1 TADA3 TAF1 TAF4 TAF6L TAFA1 TAPBPL TARDBP TARP TARS1 TASP1 TATDN2 TBC1D1 TBC1D32 TBC1D8 TBX15 TBXAS1 TCF12 TCIM TCIRG1 TCTN2 TDRD9 TEAD1 TEAD4 TECR TEDC1 TEKT2 TEKTL1 TENM4 TENT2 TERT TES TESMIN TESPA1 TEX36 TFAP2E TFEC TFPI TG TGFBR3 TGM6 THADA THRAP3 THSD4 THUMPD1 THUMPD3 TIA1 TIGAR TIMELESS TIMM29 TIMP4 TINF2 TKTL2 TLE3 TLK2 TM2D2 TM4SF4 TM9SF4 TMBIM4 TMC7 TMED1 TMED2 TMEM106C TMEM11 TMEM114 TMEM132B TMEM132C TMEM132D TMEM132E TMEM176A TMEM205 TMEM35A TMEM38A TMEM40 TMEM43 TMEM8B TMLHE TMPRSS13 TMTC3 TMX4 TNFRSF11B TNFRSF1A TNFRSF8 TNPO2 TNR TNRC18 TOM1L2 TOX TP53 TP53AIP1 TP53I11 TPCN2 TPD52 TPH1 TPH2 TPM4 TPP1 TPPP TRAPPC9 TRHDE TRIM42 TRIM46 TRIM60 TRIM71 TRIM8 TRIO TRIP13 TRIQK TRIT1 TRMT2B TRPA1 TRPC4 TRPC4AP TRPM5 TRPM7 TRPS1 TSC22D1 TSEN2 TSEN54 TSFM TSN TSPAN16 TSPAN18 TSPAN19 TSPAN2 TSPAN31 TSPAN9 TTC1 TTC17 TTK TTL TTLL3 TTN TTR TUBA4B TULP3 TWIST2 TXNDC2 TXNL1 TYK2 TYW1B U2AF2 UBC UBE2F UBE2H UBE2T UBL5 UBR5 UBTD2 UGT2B17 UNC13C UNC79 UPB1 UPF3B UPK3B USH2A USP17L2 USP32 USP36 USP37 USP42 USP48 USP6 USP7 UTP11 VAMP1 VANGL1 VCL VDR VGF VHL VPS26B VPS33A VPS33B VPS37B VPS37C VRTN VSNL1 VWC2L VWDE VWF WAC WASHC1 WBP1L WDFY2 WDFY4 WDR37 WDR44 WDR7 WDR81 WDR83 WDR90 WIZ WNK1 WNK3 WNT2 WNT5B WNT7A WNT7B WWOX WWP1 WWP2 WWTR1 XIAP XKR4 XPC XRCC5 XRRA1 YEATS4 YIPF2 YJU2B ZAN ZBTB1 ZBTB39 ZBTB43 ZC2HC1A ZC3H11D ZC3H3 ZCWPW1 ZDBF2 ZDHHC11 ZDHHC4 ZEB1 ZEB2 ZFAT ZFHX4 ZFP37 ZGLP1 ZHX1 ZHX2 ZMAT4 ZMYND11 ZNF12 ZNF121 ZNF136 ZNF157 ZNF177 ZNF180 ZNF20 ZNF266 ZNF317 ZNF333 ZNF335 ZNF33A ZNF350 ZNF384 ZNF385A ZNF385B ZNF408 ZNF41 ZNF426 ZNF433 ZNF438 ZNF439 ZNF44 ZNF440 ZNF441 ZNF442 ZNF443 ZNF467 ZNF471 ZNF490 ZNF491 ZNF506 ZNF521 ZNF526 ZNF529 ZNF532 ZNF558 ZNF559 ZNF560 ZNF561 ZNF562 ZNF563 ZNF564 ZNF608 ZNF619 ZNF625 ZNF627 ZNF644 ZNF653 ZNF664 ZNF687 ZNF69 ZNF691 ZNF699 ZNF700 ZNF703 ZNF709 ZNF761 ZNF763 ZNF791 ZNF799 ZNF823 ZNF837 ZNF844 ZNF846 ZNF853 ZNF878 ZNF98 ZPBP ZSCAN31 ZSWIM3 ZSWIM4 ZSWIM8 ZYG11A ZYG11B

Column: mct-24-0704_supplementary_table_s10_suppst10.xlsx-Supplementary_Table_S10-Supplementary_Table_S10_Differential_expression_of_TFCP2-rearranged_RMS_Vs_Other_RMS_FC_3_padj_0_01
Genes (867): ABAT ABCC12 ABCC8 ACOT4 ACP3 ACSM5 ACTA1 ACVR2A ADAM23 ADAMTS15 ADAMTS8 ADAMTSL5 ADCYAP1 ADGRF3 ADGRG3 ADGRL3 ADIRF ADM ADM5 ADORA1 ADTRP AGAP2 AGXT AIF1L AIM2 AIPL1 AJAP1 ALKAL2 ALLC ALOX15 AMDHD1 ANGPTL2 ANKRD22 ANXA1 ANXA11 AP3B2 APCDD1L APOL5 AQP5 ARAP2 ARHGAP22 ARK2C ARL4D ARNT2 ARRDC2 ASB18 ASIC4 ASRGL1 ATP1A1 ATP2B3 ATP4B ATP6V0D2 B3GALT1 B3GALT2 B3GAT1 B3GNT7 B4GALNT3 BAIAP3 BCL11A BEND6 BEX1 BHLHE41 BHMT BHMT2 BICDL1 BMP2 BMP5 BMP6 BRSK2 BTC C10orf105 C1QTNF3 C1QTNF9 C1QTNF9B C2CD4C C4orf50 C4orf54 C8orf34 CA12 CABP7 CACNA1A CACNA1D CACNA1E CACNA1H CACNA2D2 CACNA2D3 CACNG2 CACNG4 CACNG5 CADM4 CAMK1G CAMK2B CAMKV CAPG CAPN6 CARD6 CARMIL3 CASP4 CATSPER1 CAV3 CBLN1 CBX2 CCDC141 CCDC187 CCDC54 CCDC68 CCER2 CCK CCL28 CCSER1 CD1A CD44 CDCA7 CDH1 CDH4 CDH7 CDHR3 CDK5R2 CDKN2A CDON CEACAM21 CELA2B CELF4 CELSR3 CENPV CFB CFH CFI CHD5 CHGA CHI3L2 CHRDL1 CHRNA3 CHRNA4 CHRNB2 CHST8 CILP CIMAP1B CITED1 CKB CLDN23 CLDN24 CLEC4C CLIC3 CLIC5 CLMB CLU CLVS1 CMKLR2 CMPK2 CMTM2 CNGA3 CNIH3 CNTN2 CNTN5 COL20A1 COL21A1 COL26A1 COL2A1 COL6A5 COL8A1 COL9A1 CPA4 CPD CPEB2 CPLX2 CPNE4 CPNE8 CPZ CRAT CRHBP CRYBG1 CSDC2 CSGALNACT1 CSMD1 CTAGE6 CTNND2 CTXN1 CTXND1 CWH43 CXCL10 CXCL11 CXXC4 CYP2C9 CYSLTR1 DACH1 DBX1 DCDC2C DCX DDC DDO DDX25 DDX3Y DGAT2 DGKB DGKG DIRAS3 DISP3 DLGAP2 DLK1 DLX5 DMBT1 DMGDH DNAH17 DNAH2 DNAJB7 DNALI1 DOC2B DOCK3 DPEP2NB DPP6 DPYSL4 DPYSL5 DQX1 DSCAM DUSP2 DUSP26 ECHDC2 EDN3 EFHC2 EFNA2 EFR3B EFS EGFL6 EIF1AY ELAVL3 ELOVL2 EMB EMILIN3 ENO3 ENPP6 EPHA8 EPHB1 ERBB4 ERC2 ERVW-1 ESRRG ETV7 EVI2A EYA2 F13A1 F2RL1 FABP4 FAM135B FAM163B FAM171A2 FAM178B FAM180A FAM180B FAM181A FBN3 FCRLA FEV FGF10 FGF8 FGFBP2 FGFR4 FHDC1 FIMP1 FLT4 FMNL1 FOSL1 FOXA2 FOXN4 FREM1 FREM2 FRMD1 FRMD3 FRMPD4 GABRA5 GABRB3 GABRG3 GAD1 GALNT17 GATA2 GBP3 GBX1 GBX2 GDF15 GDNF GFAP GFI1 GFRA1 GLB1L2 GLIS3 GNAT1 GNG13 GNG3 GNG4 GNLY GPC2 GPC3 GPR142 GPR17 GPR19 GPRIN2 GREB1 GRHL2 GRM2 GRM4 GSX2 GVQW3 H2BC9 HAPLN1 HAPLN4 HECW1 HELZ2 HERC6 HES6 HGF HHIPL2 HID1 HIF3A HMOX1 HOPX HPGD HPSE HPSE2 HRCT1 HRH3 HS3ST3A1 HSD11B2 HSD17B3 HSPB2 HSPB8 HTATIP2 HTR7 HTRA1 ID1 IFI16 IFI44 IFI6 IFIH1 IGDCC3 IGFBP1 IGSF9 IL12B IL17B IL17RD IL18 IL1RAPL2 IL22RA2 IL33R INA INAVA INS-IGF2 INSM1 IRF7 ISG15 ISM1 ISM2 ITGA2 ITIH5 JADE2 KANK4 KCNA2 KCNA6 KCNC1 KCNF1 KCNG2 KCNG3 KCNH8 KCNIP1 KCNJ1 KCNJ3 KCNJ4 KCNK17 KCNQ2 KCNS1 KDM5D KEL KIAA0319 KIF17 KIF19 KIF1A KIF21B KIRREL3 KLF4 KLHDC7B KLHL14 KLHL23 KLHL40 KLK10 KLRC1 KREMEN2 KRT18 KRT19 KRT23 KRT34 KRT8 KRT80 KRT9 KRTAP1-3 KRTAP1-5 KYNU LACC1 LAMA1 LANCL3 LAP3 LARGE2 LBX1 LEFTY2 LEPR LFNG LGALS3BP LGR5 LHX2 LINGO1 LIPC LIPM LMO1 LMO3 LMTK1 LOXL3 LPAR2 LRATD1 LRFN2 LRIG1 LRRC10B LRRC17 LRRC18 LRRC30 LRRC3B LRRN1 LRTM2 LRTM3 LYPD6 MAGI1 MAP2 MAP3K7CL MAP6D1 MAPK4 MAPK8IP2 MAST1 MATN4 MCTP2 ME1 MEOX1 MEOX2 MEX3A MFNG MGAT3 MGAT5B MICA MIXL1 MMP10 MMP9 MNMIP1 MOCOS MPO MSI1 MSTN MT1E MT1M MTMR7 MTTP MTUS2 MUC12 MX1 MX2 MYB MYBPHL MYCN MYF5 MYH8 MYL2 MYL4 MYLK4 MYO16 N4BP3 NALF2 NANOG NANOS1 NAP1L2 NCALD NCAN NDP NECTIN1 NEGR1 NELL1 NELL2 NEU4 NFASC NFIB NHLH1 NIM1K NKAIN1 NKAIN3 NKAIN4 NKX2-3 NKX2-5 NKX6-2 NKX6-3 NLGN4X NLGN4Y NMUR1 NNAT NOVA1 NPBWR1 NPPA NR3C2 NRK NRSN1 NRTN NRXN1 NSG2 NT5E NTN1 NUDT11 OASL OGDHL OLFM4 OR2H2 OSMR OTX2 OVCH2 OVOL3 PABIR2 PACSIN1 PADI2 PAK3 PAK6 PAPPA2 PARP15 PASD1 PAX2 PAX3 PAX9 PBX4 PCDH15 PCDH8 PCDHA1 PCDHA10 PCDHA12 PCDHA13 PCDHA2 PCDHA3 PCDHA4 PCDHA5 PCDHA6 PCDHA7 PCDHA8 PCDHA9 PCDHAC1 PCDHGA12 PCDHGB4 PCSK6 PCYT1B PDCD1LG2 PDE3B PDE9A PDLIM1 PEG10 PEG3 PERCC1 PGM5 PGPEP1L PI3 PIPOX PITPNM3 PITX3 PIWIL3 PKP3 PLA2G4C PLA2G4F PLCD1 PLCL1 PLD5 PLEKHD1 PLEKHF1 PLEKHF2 PLEKHG4B PLEKHH1 PLIN5 PLP1 PLPPR1 PLSCR1 PNCK POF1B POTEF POU3F1 PPP1R1A PRAME PRDM6 PRIMA1 PRL PRLHR PROM1 PROSER2 PRR32 PRR36 PRRG4 PRRT4 PSMB9 PSORS1C1 PSORS1C2 PTCHD1 PTCHD4 PTGDR2 PTGDS PTGER2 PTGES3L PTH1R PTPN5 PTPN7 PTPRQ PTPRT PURG PWWP3B PXDNL PYROXD1 RAB11FIP4 RAB25 RAB27A RADX RALYL RAP1GAP2 RARRES2 RASGRF2 RBFOX1 RBM20 RBP1 RBP2 RBP3 RBP4 RCAN2 RCOR2 RECQL REEP6 RGMA RGS16 RGS7 RGS8 RIGI RIMS4 RIPOR2 RPRM RPS4Y1 RRAD RTN4R RTP4 RUNDC3A RXRG S100A2 S100A3 S100Z SAGE1 SALL1 SALL3 SAMD13 SAMD5 SAMD9 SAMD9L SBK1 SCG3 SCN3B SCN4A SCN7A SCNN1A SCX SDC4 SDK2 SEMA3C SEMA3D SEMA5B SEMA6A SERINC2 SERPINB4 SERPINI1 SEZ6 SEZ6L SGMS2 SH2D1B SH2D5 SH3RF2 SHISA6 SIAH3 SIGLEC15 SLC16A6 SLC18A1 SLC19A3 SLC24A3 SLC24A4 SLC27A6 SLC29A4 SLC2A1 SLC2A4 SLC31A2 SLC34A2 SLC35F1 SLC38A4 SLC38A8 SLC49A3 SLC4A1 SLC4A4 SLC67A1 SLC6A19 SLC6A3 SLC6A5 SLC7A3 SLCO1A2 SLCO4A1 SLIT1 SLPI SMCO2 SMCO3 SMIM45 SMIM5 SMTNL2 SNCA SNTG2 SOHLH1 SOSTDC1 SOX11 SOX5 SOX7 SP100 SPATA18 SPATA31C2 SPIN2A SPINK5 SPIRE2 SPMAP2 SPOCD1 SPOCK2 SPRR2D SPSB4 SPTB SPTSSB SPX SRCIN1 SRL SRPX SRRM4 SRSF12 SSTR1 ST6GAL2 ST8SIA3 ST8SIA4 ST8SIA6 STOX2 STRA6 STUM SULT1C2 SVOP SYN2 SYT1 SYT13 SYT4 TAGLN3 TAP1 TAS2R19 TAS2R31 TBL1Y TBX1 TCAF2 TCF15 TCN1 TCP11 TEKT1 TENT5C TERT TET1 TEX14 TEX15 TEX30 TFAP2A TFPI2 TGM3 TIGD3 TINAGL1 TIPE3 TKTL1 TLCD3B TLR2 TLR3 TLR6 TLX1 TLX3 TMC7 TMEM132A TMEM132D TMEM145 TMEM151B TMEM154 TMEM156 TMEM169 TMEM252 TMEM255B TMEM271 TMEM272 TMEM278 TMEM88 TMPRSS2 TMSB15A TMSB4Y TMT1B TMTC2 TNFAIP2 TNFRSF10D TNFRSF11B TNFRSF13C TNFRSF8 TNFSF10 TNMD TNNI1 TNNI3 TNNT1 TNP1 TOX3 TP73 TRIL TRIM22 TRIM67 TRIM71 TRPC3 TSPAN12 TSPAN13 TSPAN33 TULP1 TXK UGT2B4 UGT8 ULBP2 UNC13A UNC80 UPP1 USP9Y UTY VASH2 VGLL2 VGLL3 VIPR2 VNN1 VSTM2A VTCN1 VWA5B1 VWCE WDFY4 WFDC2 WNK2 WNT10A WNT6 XAF1 XKR5 XKRX XPNPEP2 ZBTB43 ZBTB7C ZC3H12A ZDHHC22 ZFY ZIM2 ZMAT4 ZNF365 ZNF385C ZNF423 ZNF488 ZNF492 ZNF536 ZNF667 ZNF730 ZNF750 ZNF804A ZNF804B ZNF90 ZSCAN1
